Source: Rummagene, which extracts columns of genes from supplementary tables. Genes are given as human symbols even where the study used another organism, and not in the table's order.

Genes (2365): A2M, AAK1, ABCA5, ABCB4, ABCC3, ABCD2, ABHD10, ABHD17B, ABHD3, ABHD5, ABI1, ABLIM1, ACAP2, ACER3, ACSL1, ACSL4, ACTB, ACTG1, ACTR3, ACVR2A, ACYP2, ADAM10, ADAM12, ADAM17, ADAM19, ADAM28, ADARB1, ADCY7, ADD1, ADD3, ADGRB3, ADGRE2, ADGRG5, ADK, AEBP2, AFF1, AFF3, AFF4, AFG2A, AFTPH, AGAP1, AGFG1, AGK, AGO4, AGPAT4, AGPS, AGTPBP1, AHCYL2, AHNAK, AHR, AIDA, AIF1, AIM2, AK5, AKAP10, AKAP13, AKAP19, AKAP6, AKAP9, AKT3, ALCAM, ALG13, ALKBH7, ALOX5, ALOX5AP, ALPK1, AMD1, AMMECR1, ANGPT2, ANGPTL1, ANK3, ANKH, ANKIB1, ANKRD11, ANKRD12, ANKRD17, ANKRD26, ANKRD28, ANKRD36, ANKRD36B, ANKRD36C, ANKRD44, ANKRD55, ANKS1A, ANKUB1, ANO6, ANP32B, ANTXR2, ANXA1, ANXA2, ANXA5, ANXA7, AOAH, AP1S2, AP2M1, AP2S1, AP3B1, APAF1, APBA2, APBB1IP, APC, APLP2, APPL1, APRT, AQP9, ARAP2, ARB2A, ARF1, ARF6, ARFGEF1, ARGLU1, ARHGAP12, ARHGAP15, ARHGAP17, ARHGAP18, ARHGAP21, ARHGAP24, ARHGAP25, ARHGAP26, ARHGAP31, ARHGAP32, ARHGAP35, ARHGDIA, ARHGDIB, ARHGEF1, ARHGEF3, ARID1A, ARID1B, ARID5B, ARIH1, ARK2C, ARL15, ARL4C, ARL5A, ARL6IP4, ARL6IP5, ARL6IP6, ARLN, ARMH4, ARPC1B, ARPC2, ARPC3, ARPC4, ARPC5, ARRDC3, ASAH1, ASAP1, ASB3, ASCC3, ASH1L, ASPH, ASXL2, ATF6, ATF7IP, ATF7IP2, ATG10, ATG4C, ATG7, ATM, ATOSA, ATP10A, ATP10D, ATP11A, ATP11C, ATP1B3, ATP2B1, ATP2B4, ATP2C1, ATP5F1A, ATP5F1B, ATP5F1D, ATP5F1E, ATP5MC2, ATP5MC3, ATP5ME, ATP5MF, ATP5MG, ATP5MJ, ATP5PO, ATP6V0B, ATP6V0C, ATP6V1G1, ATP8A1, ATP8B1, ATP8B4, ATR, ATRN, ATRX, ATXN1, ATXN10, ATXN2, ATXN7L1, AUH, AURKAIP1, AUTS2, AVL9, B2M, B4GALT1, BABAM2, BACC1, BACH1, BACH2, BANF1, BANK1, BAZ1A, BAZ2B, BBS9, BBX, BCAS3, BCKDHB, BCL11A, BCL11B, BCL2, BDP1, BICD1, BICRAL, BID, BIN2, BIRC3, BIRC6, BLK, BLNK, BLTP1, BLZF1, BMP2K, BNC2, BOD1L1, BORCS5, BPTF, BRD10, BRI3, BRK1, BRWD1, BRWD3, BST2, BTBD10, BTBD7, BTBD9, BTF3, BTG1, BTK, BTLA, BTN3A1, C11orf58, C11orf65, C12orf42, C12orf57, C1GALT1, C1QA, C1orf21, C1orf56, C2CD5, C9orf72, C9orf78, CA5B, CAB39, CACNA2D3, CACUL1, CALCRL, CALHM6, CALM1, CALM2, CALM3, CAMK1D, CAMK2D, CAMK4, CAMKMT, CAND1, CAP1, CAPG, CAPNS1, CAPZA2, CARD11, CARD16, CARD8, CARMIL1, CASD1, CASK, CASP8, CAST, CATSPERB, CAVIN2, CBFB, CBL, CBLB, CC2D2A, CCDC12, CCDC144A, CCDC146, CCDC186, CCDC6, CCDC66, CCDC69, CCDC7, CCDC85B, CCDC88A, CCDC88C, CCDC91, CCL4, CCL5, CCM2, CCND3, CCNH, CCNT2, CCNY, CCR7, CCSER1, CCSER2, CD14, CD1C, CD2, CD200, CD200R1, CD22, CD226, CD247, CD28, CD36, CD37, CD3D, CD44, CD46, CD47, CD48, CD52, CD53, CD55, CD58, CD63, CD68, CD69, CD7, CD74, CD79A, CD79B, CD83, CD84, CD86, CD96, CD99, CDC14A, CDC42, CDC42EP3, CDC42SE2, CDH23, CDK13, CDK14, CDK17, CDK19, CDK5RAP2, CDK6, CDK8, CDKAL1, CDKN1C, CDKN2D, CDR2, CDYL2, CEBPB, CEBPD, CELF2, CEMIP2, CENPP, CEP128, CEP170, CEP192, CEP290, CEP295, CEP350, CEP78, CEP85L, CEPT1, CERS6, CERT1, CFD, CFL1, CFLAR, CFP, CGGBP1, CHCHD10, CHCHD2, CHCHD3, CHD1, CHD2, CHD6, CHD7, CHD9, CHM, CHMP2A, CHST11, CHST15, CIB1, CIITA, CIRBP, CLASP1, CLC, CLCN3, CLCN5, CLEC10A, CLEC12A, CLEC1B, CLEC2B, CLEC2D, CLEC7A, CLIC1, CLIC3, CLINT1, CLIP4, CLK1, CLNK, CLOCK, CLU, CLYBL, CMC1, CMIP, CMSS1, CMTM6, CNKSR2, CNOT1, CNOT2, CNOT6L, CNPY3, CNR2, CNST, CNTLN, CNTRL, COA1, COBLL1, COG5, COL19A1, COLQ, COMMD10, COMMD6, COP1, COPE, CORO1A, CORO7, COTL1, COX4I1, COX5A, COX5B, COX6A1, COX6B1, COX6C, COX7A2, COX7B, COX7C, COX8A, COXFA4, CPEB3, CPED1, CPNE8, CPPED1, CPQ, CPSF6, CPVL, CR1, CRADD, CRBN, CREB1, CREB5, CRIP1, CROCC2, CRTC3, CRY1, CRYBG3, CSF2RB, CSF3R, CSGALNACT1, CSGALNACT2, CSNK1A1, CSNK1G3, CSPP1, CST3, CST7, CSTB, CSTF3, CTBP2, CTDSPL2, CTNND1, CTPS1, CTSD, CTSL, CTSS, CTSW, CUTA, CUX1, CWC27, CX3CR1, CXCR4, CYB561A3, CYB5R4, CYBA, CYBB, CYFIP2, CYRIA, CYRIB, CYTH1, CYYR1, DAAM1, DACH1, DAD1, DAPK1, DAPP1, DAZAP2, DBI, DCAF10, DCAF6, DCAF7, DCP2, DDT, DDX10, DDX17, DDX21, DDX24, DDX60L, DENND1A, DENND1B, DENND2D, DENND4A, DENND4C, DENND5A, DENND5B, DGKA, DGKD, DGKG, DGLUCY, DIAPH1, DIAPH2, DICER1, DIP2A, DIP2B, DIPK1A, DISC1, DLG1, DLG2, DMTF1, DMXL1, DMXL2, DNAAF9, DNAJB14, DNAJC10, DNAJC13, DNAJC8, DOCK10, DOCK11, DOCK2, DOCK5, DOCK8, DOCK9, DOK6, DOP1A, DPP4, DPYD, DRAM2, DRAP1, DSE, DST, DSTN, DTHD1, DTNA, DTWD1, DUSP1, DUSP16, DUSP2, DUSP5, DYM, DYNC1I2, DYNLL1, DYNLT1, DYRK1A, DYSF, E2F3, E2F5, EAF2, EAPP, EBF1, ECHDC1, EDEM3, EDF1, EEA1, EEF1A1, EEF1B2, EEF1D, EEF1G, EEF2, EEIG2, EFCAB13, EFHD2, EFL1, EHBP1, EID1, EIF1, EIF2AK1, EIF2AK4, EIF2S2, EIF3F, EIF3G, EIF3K, EIF3L, EIF4A1, EIF4E3, EIF4G3, EIF4H, EIF5A, EIF6, ELF2, ELMO1, ELOB, ELOVL5, ELP4, EMB, EMILIN2, EML4, EMP3, EMSY, ENO1, ENO4, ENOSF1, ENOX2, ENTPD1, EPAS1, EPB41, EPB41L3, EPS8, EPSTI1, ERBIN, ERC1, ERCC6L2, ERCC8, ERGIC3, ERN1, ERO1B, ERP29, ERP44, ESYT2, ETNK1, ETS1, ETV6, EVA1C, EVI5, EVL, EXOC1, EXOC2, EXOC4, EXOC6, EXOC6B, EXT1, EYS, EZH1, F13A1, FAAH2, FAF1, FAM107B, FAM110A, FAM117B, FAM120A, FAM120B, FAM135A, FAM13A, FAM13B, FAM149B1, FAM168A, FAM53B, FAR1, FAR2, FARS2, FAU, FBL, FBN2, FBXL17, FBXL4, FBXL5, FBXO11, FBXO38, FBXO9, FBXW11, FBXW7, FCER1A, FCER1G, FCGR2A, FCGR3A, FCGRT, FCHO2, FCHSD2, FCMR, FCN1, FCRL1, FCRL2, FCRL3, FCRL5, FER, FERMT3, FEZ2, FGD2, FGD4, FGFBP2, FGL2, FGR, FHIT, FIG4, FILIP1L, FIRRM, FKBP15, FKBP5, FLI1, FLNA, FLT3, FMN1, FMNL2, FMNL3, FNBP1L, FNDC3A, FNDC3B, FNIP2, FOCAD, FOS, FOXJ3, FOXN2, FOXN3, FOXO1, FOXO3, FOXP1, FRMD4B, FRY, FRYL, FTCDNL1, FTH1, FTL, FTO, FUT8, FXYD5, FYB1, FYN, G3BP1, GAB1, GAB2, GAB3, GABARAP, GALC, GALK2, GALNT10, GALNT2, GALNT7, GANC, GAPDH, GAS7, GASK1B, GBE1, GBF1, GBP1, GBP2, GBP4, GBP5, GCA, GCC2, GCH1, GCNT1, GCNT2, GDAP1, GDAP2, GFM1, GFOD1, GIGYF2, GIMAP5, GK5, GLCCI1, GLG1, GLS, GLT1D1, GMDS, GMFG, GNA13, GNAI2, GNAQ, GNB2, GNG11, GNG5, GNLY, GNPTAB, GOLGA8A, GOLGA8B, GP1BB, GP9, GPATCH2, GPATCH2L, GPATCH8, GPCPD1, GPD2, GPHN, GPM6A, GPR137B, GPR155, GPR174, GPR183, GPRIN3, GPSM3, GPX4, GRAMD1B, GRAP2, GRB10, GRIK4, GRK3, GRN, GSAP, GSK3B, GSTK1, GSTP1, GTF2I, GUCY1A1, GUK1, GZMA, GZMB, GZMH, GZMK, GZMM, H1-10, H1-3, H1-4, H2AC6, H2AZ1, H2AZ2, H3-3A, H3-3B, HACD4, HAVCR2, HBB, HCK, HCST, HDAC4, HDAC8, HDAC9, HDX, HEATR5A, HEATR5B, HECTD1, HECTD4, HELB, HELZ, HERC1, HERC3, HERC4, HGF, HIBADH, HIBCH, HIF1A, HIGD2A, HINT1, HIP1, HIPK2, HIPK3, HIVEP1, HIVEP2, HIVEP3, HLA-A, HLA-B, HLA-C, HLA-DMA, HLA-DPA1, HLA-DPB1, HLA-DQA2, HLA-DQB1, HLA-DRA, HLA-DRB1, HLA-DRB5, HLA-E, HLA-F, HLCS, HMBOX1, HMGB1, HMGN2, HNMT, HNRNPA1, HNRNPC, HNRNPDL, HNRNPK, HNRNPU, HOPX, HP1BP3, HPGD, HPS3, HRH4, HS2ST1, HS3ST3B1, HSD17B4, HSDL2, HSH2D, HSP90AA1, HSP90AB1, HSP90B1, HSPA5, HSPA8, HUWE1, HVCN1, HYCC1, ICAM3, ICE1, ID2, IER2, IFI16, IFI30, IFITM1, IFITM2, IFITM3, IFNAR2, IFNGR2, IFT57, IFT88, IGF1R, IGF2R, IGFLR1, IKZF1, IKZF2, IKZF3, IL10RA, IL13RA1, IL15, IL17RA, IL18R1, IL18RAP, IL1RAP, IL32, IL3RA, IL4R, IL6ST, IL7, IL7R, IMMP2L, INO80D, INPP4A, INPP4B, INPP5A, INPP5D, INSL6, INSYN2B, INTS6, INVS, IPCEF1, IPMK, IQCB1, IQGAP1, IQGAP2, IRAG2, IRAK3, IRF1, IRF2, IRF2BP2, IRF7, IRF8, ITFG1, ITGA2B, ITGA4, ITGA6, ITGAL, ITGAX, ITGB1, ITGB2, ITGB3, ITK, ITM2B, ITM2C, ITPKB, ITPR1, ITPR2, ITSN1, ITSN2, IVNS1ABP, JAK2, JAKMIP2, JAML, JARID2, JAZF1, JCHAIN, JMJD1C, JPT1, JUN, JUNB, JUND, KANK1, KANSL1L, KAT2B, KAT6B, KATNBL1, KCNE1, KCNH8, KCNQ1, KCNQ5, KDM1B, KDM4C, KDM7A, KHDRBS2, KIAA0586, KIAA0825, KIAA1328, KIF13A, KIF2A, KIFAP3, KLC1, KLF12, KLF2, KLF6, KLF7, KLHL14, KLHL2, KLHL28, KLRB1, KLRC1, KLRC2, KLRC3, KLRC4, KLRD1, KLRF1, KLRG1, KLRK1, KMO, KMT2A, KMT2C, KPNA4, KPNA5, KRCC1, KRTCAP2, KSR1, KTN1, KYNU, L3MBTL4, LAMC1, LAMTOR4, LAPTM4A, LAPTM5, LARGE1, LARP4B, LARS1, LCK, LCLAT1, LCOR, LCORL, LCP1, LCP2, LDAH, LDB2, LDHB, LDLRAD3, LDLRAD4, LEF1, LEPROTL1, LGALS1, LGALS2, LGALS3, LILRA4, LILRA5, LIMD1, LIMD2, LIME1, LIMS1, LIN7A, LINGO2, LINS1, LITAF, LIX1, LMBR1, LMBRD1, LMBRD2, LNPEP, LONP2, LPAR1, LPAR6, LPCAT2, LPIN2, LPP, LRBA, LRCH1, LRCH3, LRMDA, LRP1, LRRC25, LRRC26, LRRC8C, LRRC8D, LRRFIP1, LRRFIP2, LRRK1, LRRK2, LRRN3, LSM7, LSP1, LST1, LTB, LUC7L3, LY6E, LY75, LY86, LYN, LYPD2, LYPLAL1, LYST, LYZ, MACF1, MACROD2, MACROH2A1, MAFB, MAGED1, MAGI3, MALT1, MAML2, MAML3, MAN1A1, MAN1A2, MAN2A1, MAN2B1, MANBA, MAP2K1, MAP2K5, MAP2K6, MAP3K1, MAP3K20, MAP3K4, MAP3K5, MAP3K7, MAP3K7CL, MAP3K8, MAP4K4, MAP4K5, MAPK1, MAPK14, MAPKAP1, MAPKAPK2, MARCHF1, MARCHF3, MARCHF7, MARCHF8, MARCKS, MARCKSL1, MARK3, MAST4, MBD2, MBD5, MBNL1, MBNL2, MBNL3, MBOAT1, MBP, MBTD1, MCL1, MCPH1, MCTP1, MCTP2, MCU, MCUB, MDFIC, MDH2, MDN1, ME1, ME2, MED12L, MED13, MED13L, MED27, MEF2A, MEF2C, MEGF9, MERTK, METTL15, METTL25, MFN1, MFSD6, MGA, MGAT4A, MGAT5, MGMT, MIA2, MIB1, MICAL2, MICAL3, MICU1, MICU2, MIF, MINDY3, MIS18BP1, MKLN1, MLLT10, MLLT3, MNAT1, MNDA, MOB3B, MON2, MORF4L1, MPP1, MPP7, MPRIP, MRTFA, MS4A1, MS4A4A, MS4A4E, MS4A6A, MS4A7, MSI2, MSL2, MSL3, MSN, MSR1, MT-ATP6, MT-ATP8, MT-CO1, MT-CO2, MT-CO3, MT-CYB, MT-ND1, MT-ND2, MT-ND3, MT-ND4, MT-ND4L, MT-ND5, MT-ND6, MT2A, MTAP, MTDH, MTFR1, MTM1, MTMR10, MTMR3, MTPN, MTR, MTSS1, MTURN, MX2, MXD1, MYBL1, MYCBP2, MYDGF, MYH9, MYL12A, MYL12B, MYL6, MYO15B, MYO1E, MYO1F, MYO5A, MYO9A, MYOF, MZT2B, N4BP2L2, NAA15, NAA16, NAA35, NAALADL2, NABP1, NACA, NAIP, NAMPT, NAP1L1, NAP1L4, NBAS, NBEA, NBPF14, NBPF26, NCALD, NCAM1, NCF2, NCK2, NCKAP1L, NCKAP5, NCOA1, NCOA2, NCOA3, NCOA4, NCOA6, NCOA7, NCOR1, NCOR2, NCR1, NDFIP1, NDUFA1, NDUFA11, NDUFA13, NDUFAF2, NDUFB11, NDUFB2, NDUFB7, NDUFB8, NDUFC2, NDUFS6, NEBL, NEDD8, NEDD9, NEGR1, NEK7, NELL2, NETO1, NF1, NFAT5, NFATC2, NFATC3, NFIA, NFKB1, NFKBIA, NFKBIZ, NHLRC2, NHSL1, NIBAN1, NIBAN3, NIN, NINJ1, NIPAL3, NIPBL, NKG7, NKTR, NLK, NLN, NLRC3, NLRC5, NLRP12, NME2, NNT, NOL4L, NOP10, NOP53, NOTCH2, NPAT, NPC1, NPC2, NPIPB5, NPL, NPM1, NR2C2, NR3C1, NR3C2, NR4A2, NR6A1, NRDC, NREP, NRF1, NRG1, NRGN, NRIP1, NSD1, NSD3, NSF, NSMAF, NSMCE2, NT5C3A, NT5DC1, NUCKS1, NUCLEOLIN, NUMB, NUP210, OAZ1, OFD1, OLA1, OPRM1, OSBPL10, OSBPL3, OSBPL5, OSBPL8, OST4, OXNAD1, OXR1, P2RX5, P2RX7, P2RY14, P2RY8, P3H2, P4HB, PABPC1, PACS1, PACSIN2, PAG1, PAIP2, PAK1, PALM2AKAP2, PAM, PAN3, PAPOLA, PARK7, PARP14, PARP15, PARP4, PARP8, PATJ, PAWR, PAX5, PBRM1, PBX3, PCBP1, PCCA, PCDH9, PCED1B, PCGF5, PCM1, PCMTD1, PCNX1, PCNX2, PCNX4, PCSK5, PDE3B, PDE4B, PDE4D, PDE5A, PDE7A, PDE7B, PDGFC, PDGFD, PDIA3, PDK1, PDK3, PDK4, PDLIM5, PDSS2, PDXDC1, PEAK1, PEBP1, PECAM1, PELI1, PELI2, PER1, PF4, PFDN5, PFN1, PGK1, PGLS, PHACTR2, PHB1, PHB2, PHC3, PHF14, PHF20L1, PHF21A, PHF3, PHIP, PHKB, PHTF2, PIAS1, PIBF1, PICALM, PID1, PIGK, PIGN, PIGX, PIK3AP1, PIK3C3, PIK3CA, PIK3CB, PIK3IP1, PIK3R5, PIKFYVE, PILRB, PIP4K2A, PIP5K1B, PITPNC1, PJA2, PKN2, PLA2G4A, PLAAT4, PLAC8, PLAGL1, PLBD1, PLCB1, PLCG2, PLCL1, PLCL2, PLD1, PLD4, PLEKHA1, PLEKHA2, PLEKHA5, PLEKHG1, PLEKHO1, PLP2, PLSCR1, PLXDC2, PLXNC1, PNRC1, POLD4, POLK, POMP, PON2, POT1, POU2AF1, POU2F2, PPBP, PPDPF, PPHLN1, PPIA, PPIB, PPIP5K2, PPM1K, PPM1L, PPP1CA, PPP1CB, PPP1R12A, PPP1R12B, PPP1R14B, PPP1R16B, PPP2R2B, PPP2R5E, PPP3CA, PPP3CB, PPP3CC, PPP4C, PPP4R3B, PRDM1, PRDX1, PRDX5, PRELID1, PREX1, PRF1, PRH1, PRICKLE1, PRIM2, PRKACB, PRKAG2, PRKAR2B, PRKCA, PRKCB, PRKCE, PRKCH, PRKCQ, PRKD1, PRKDC, PRKN, PRKX, PRMT2, PRR14L, PRR5L, PSAP, PSEN1, PSMA1, PSMA2, PSMA4, PSMA7, PSMB1, PSMB10, PSMB3, PSMB4, PSMB8, PSMB9, PSMD8, PSME1, PSME2, PSPC1, PSTPIP2, PTBP3, PTCRA, PTEN, PTGDR, PTGDS, PTGES3, PTK2B, PTMA, PTP4A2, PTPN12, PTPN13, PTPN22, PTPN4, PTPN6, PTPRC, PTPRE, PTPRJ, PTPRK, PTPRM, PUDP, PUM2, PXK, PYCARD, PYGL, PYHIN1, PZP, QKI, QTMAN, R3HDM1, R3HDM2, RAB10, RAB11A, RAB18, RAB27A, RAB27B, RAB2A, RAB31, RAB5IF, RAB8B, RABAC1, RABEP1, RABGAP1, RABGAP1L, RAC1, RAC2, RACK1, RAD50, RAD51B, RALGAPA1, RALGAPA2, RALGAPB, RALGPS2, RAN, RANBP2, RAP1A, RAP1B, RAP1GAP2, RAP1GDS1, RAPGEF1, RAPGEF2, RAPGEF6, RASA1, RASGEF1B, RASGRF2, RASGRP1, RASGRP3, RASSF4, RB1, RBL2, RBM26, RBM3, RBM33, RBM39, RBM47, RBM5, RBMS1, RBPJ, RC3H1, RCBTB2, RCSD1, REL, RELB, RELCH, RELL1, REPS1, RERE, RESF1, RETREG1, RFTN1, RFX2, RFX3, RFX7, RGS10, RGS18, RGS3, RHBDD1, RHOA, RHOC, RHOG, RHOQ, RHOT1, RIC1, RIC8B, RICTOR, RIF1, RIGI, RIN2, RIN3, RIOK3, RIPOR2, RNASE6, RNASEH2B, RNASEK, RNASET2, RNF111, RNF115, RNF125, RNF13, RNF130, RNF144A, RNF144B, RNF145, RNF149, RNF157, RNF169, RNF213, RNF24, RNF38, RNGTT, RNH1, ROCK1, ROCK2, RORA, RPAP2, RPE, RPL10, RPL10A, RPL11, RPL12, RPL13, RPL13A, RPL14, RPL15, RPL17, RPL18, RPL18A, RPL19, RPL21, RPL22, RPL23, RPL23A, RPL24, RPL26, RPL27, RPL27A, RPL28, RPL29, RPL3, RPL30, RPL31, RPL32, RPL34, RPL35, RPL35A, RPL36, RPL36A, RPL36AL, RPL37, RPL37A, RPL38, RPL39, RPL4, RPL41, RPL5, RPL6, RPL7, RPL7A, RPL8, RPL9, RPLP0, RPLP1, RPLP2, RPRD1A, RPS10, RPS11, RPS12, RPS13, RPS14, RPS15, RPS15A, RPS16, RPS17, RPS18, RPS19, RPS2, RPS20, RPS21, RPS23, RPS24, RPS25, RPS26, RPS27, RPS27A, RPS28, RPS29, RPS3, RPS3A, RPS4X, RPS4Y1, RPS5, RPS6, RPS6KA2, RPS6KA3, RPS6KC1, RPS7, RPS8, RPS9, RPSA, RPTOR, RRAS, RSF1, RSRC1, RSRP1, RSU1, RTF1, RTN1, RTRAF, RUBCNL, RUFY1, RUFY3, RUNX1, RUNX2, RYR3, S100A10, S100A11, S100A4, S100A6, S100A8, S100A9, S100Z, SACM1L, SAMD12, SAMD3, SAMD4A, SAMD9L, SAMHD1, SAMSN1, SAMTOR, SAP18, SARAF, SASH1, SAT1, SBF2, SCAND1, SCAPER, SCCPDH, SCFD1, SCFD2, SCLT1, SCMH1, SCML4, SCN3A, SCN9A, SCT, SCYL3, SDCCAG8, SDK1, SEC61B, SEC61G, SECISBP2, SEL1L3, SELENOH, SELENOS, SELL, SELPLG, SEMA3C, SEMA4B, SEMA4D, SENP6, SENP7, SEPTIN11, SEPTIN6, SEPTIN7, SERF2, SERINC5, SERP1, SERPINA1, SESN1, SESN3, SESTD1, SET, SETBP1, SETD3, SETD5, SETDB2, SETX, SEZ6L, SF1, SF3B2, SF3B5, SFMBT1, SFMBT2, SGCE, SGK3, SGMS1, SGMS2, SH3BGRL, SH3BGRL3, SH3KBP1, SH3RF1, SH3RF3, SHISAL2A, SHOC2, SHPRH, SHTN1, SIDT1, SIK2, SIK3, SINHCAF, SIPA1L1, SIPA1L2, SIPA1L3, SIRPB2, SIRPD, SIVA1, SKAP1, SKAP2, SKIC3, SKP1, SLA, SLAMF1, SLAMF6, SLC10A7, SLC11A1, SLC12A6, SLC14A1, SLC15A2, SLC16A7, SLC22A15, SLC24A4, SLC25A3, SLC25A5, SLC25A6, SLC2A13, SLC2A9, SLC30A9, SLC35F3, SLC36A4, SLC38A1, SLC38A11, SLC38A9, SLC39A10, SLC39A11, SLC40A1, SLC49A4, SLC4A10, SLC4A4, SLC4A7, SLC4A8, SLC60A2, SLC8A1, SLC9A7, SLC9A9, SLCO3A1, SLCO4C1, SLF1, SLF2, SLFN12L, SLFN5, SMAD2, SMAD3, SMAD4, SMAP1, SMAP2, SMARCA2, SMC6, SMCHD1, SMG1, SMG7, SMYD3, SNAPC3, SND1, SNED1, SNRPB, SNRPB2, SNRPD2, SNRPF, SNTB1, SNTB2, SNU13, SNX10, SNX13, SNX14, SNX2, SNX25, SNX29, SNX9, SOCS2, SOD1, SOD2, SON, SOS1, SOX4, SOX5, SP100, SP110, SP140, SPARC, SPATA1, SPATA13, SPATA6, SPATS2L, SPCS1, SPECC1, SPECC1L, SPEF2, SPG11, SPI1, SPIDR, SPOCK2, SPON1, SPON2, SPOP, SPOPL, SPRED1, SPTLC2, SQSTM1, SRBD1, SRGAP2, SRGAP2B, SRGAP2C, SRGN, SRP14, SRPK2, SRSF10, SRSF3, SRSF5, SRSF7, SSBP2, SSBP3, SSH2, SSR2, SSR4, ST3GAL1, ST3GAL3, ST3GAL6, ST6GAL1, ST6GALNAC3, ST8SIA1, ST8SIA4, ST8SIA6, STAMBPL1, STAP1, STAT1, STAT3, STAT4, STAT5B, STAU2, STEAP1B, STIM1, STIM2, STK10, STK17B, STK3, STK38, STK39, STK4, STON2, STRBP, STRN3, STX11, STX16, STX7, STXBP5, SUB1, SUCLG2, SULF2, SUMF1, SUMO2, SUPT20H, SUPT3H, SUSD1, SVIL, SWAP70, SYF2, SYK, SYN3, SYNE1, SYNE2, SYNGR2, SYNRG, SYT17, SYTL2, SYTL3, TAB2, TAF10, TAF15, TAF3, TAFA1, TAFA2, TAGLN2, TALDO1, TANC2, TANK, TAOK1, TAOK3, TAPBP, TAPT1, TASOR, TASOR2, TASP1, TBC1D1, TBC1D14, TBC1D22A, TBC1D31, TBC1D32, TBC1D4, TBC1D5, TBC1D8, TBC1D9, TBCK, TBL1XR1, TBXAS1, TC2N, TCF12, TCF25, TCF4, TCF7, TCF7L2, TDRD3, TENM1, TENT5A, TESPA1, TET2, TET3, TFCP2, TFEC, TGFB1, TGFBR1, TGFBR2, TGFBR3, THADA, THBS1, THEMIS, THOC1, THRAP3, THRB, THSD7A, TIAM1, TIAM2, TIMP1, TKT, TLE5, TLK1, TLK2, TLN1, TLR1, TLR2, TM9SF2, TMA7, TMBIM4, TMBIM6, TMCC1, TMCC3, TMED8, TMED9, TMEM117, TMEM123, TMEM131, TMEM131L, TMEM135, TMEM144, TMEM154, TMEM156, TMEM164, TMEM165, TMEM167A, TMEM168, TMEM170B, TMEM258, TMEM260, TMEM50A, TMEM59, TMEM63A, TMEM65, TMEM71, TMLHE, TMSB10, TMSB4X, TMTC1, TMTC2, TNFAIP2, TNFAIP3, TNFAIP8, TNFRSF1B, TNFSF13B, TNFSF8, TNIK, TNKS, TNPO1, TNRC6A, TNRC6C, TNS3, TOMM20, TOMM6, TOMM7, TOP2B, TOP6BL, TOX, TPD52, TPI1, TPK1, TPM3, TPP2, TPR, TPT1, TRABD2A, TRAF3IP3, TRAF5, TRAK1, TRAK2, TRANK1, TRAPPC1, TRAPPC5, TRAPPC8, TRAPPC9, TRAT1, TRERF1, TRIM22, TRIM33, TRIM38, TRIM44, TRIM5, TRIO, TRIP11, TRIP12, TRIR, TRMT11, TRMT112, TRMT13, TRPS1, TRRAP, TSC22D1, TSC22D2, TSC22D3, TSHZ2, TSPAN14, TSPAN5, TSPO, TTBK2, TTC13, TTC14, TTC17, TTC19, TTC28, TTC3, TTC39B, TTC39C, TTC7A, TTN, TUBA1A, TUBA1B, TUBB1, TUBB6, TUBGCP2, TUT7, TVP23C, TXK, TXN, TXNIP, TYMP, TYROBP, TYW1, UBA52, UBAC2, UBASH3B, UBB, UBC, UBE2B, UBE2D1, UBE2E2, UBE2W, UBE3A, UBE3C, UBE3D, UBL5, UBN2, UBR2, UBR3, UBR5, UBXN1, UGGT2, ULK2, ULK4, UMAD1, UQCR10, UQCR11, UQCRB, UQCRFS1, UQCRH, URI1, USO1, USP15, USP24, USP25, USP28, USP3, USP32, USP33, USP36, USP45, USP48, USP53, USP6NL, USP9Y, UST, UTRN, UTY, UVRAG, UXS1, VAMP5, VAMP8, VAV3, VCAN, VCL, VIM, VMO1, VMP1, VNN2, VOPP1, VPS13A, VPS13B, VPS13C, VPS13D, VPS50, VPS53, VPS8, VRK2, VTI1A, VWA8, WARS1, WASHC4, WDFY2, WDFY3, WDFY4, WDPCP, WDR26, WDR27, WDR37, WDR49, WDR7, WDR70, WDR83OS, WIPF1, WNK1, WSB1, WWC2, WWOX, WWP1, XKR6, XPO1, XPR1, XRCC4, XRCC5, XRCC6, XRN1, XRRA1, XYLT1, YES1, YPEL5, YTHDC2, YWHAB, YWHAH, YWHAZ, ZBTB16, ZBTB20, ZBTB25, ZBTB44, ZC3H6, ZC3HAV1, ZCCHC7, ZDHHC14, ZDHHC17, ZDHHC20, ZDHHC21, ZEB1, ZEB2, ZFAND3, ZFAND6, ZFC3H1, ZFHX3, ZFP36, ZFP36L2, ZFYVE16, ZHX2, ZMIZ1, ZMYM2, ZMYM4, ZMYM6, ZMYND11, ZMYND8, ZNF107, ZNF148, ZNF207, ZNF280D, ZNF292, ZNF318, ZNF331, ZNF33A, ZNF407, ZNF438, ZNF451, ZNF516, ZNF518A, ZNF608, ZNF609, ZNF638, ZNF710, ZNF718, ZNF721, ZNF804A, ZNF81, ZNF831, ZNG1B, ZRANB2, ZSWIM6
Column: IMT2-4-e70023-s001.xlsx-S3-Table_S3_Differences_analysis_results_of_scRNA_in_spaceflight_cohort

Paper: PMC12130553
